Source: Rummagene, which extracts columns of genes from supplementary tables. Genes are given as human symbols even where the study used another organism, and not in the table's order.

Genes (7): IL7, IL13, IL5, IL6, IL2, IL17A, IL10
Column: 41598_2022_16886_MOESM1_ESM.docx-2-Cytokine
Caption: (R2X = 0.524, Q2Y = 0.2; Fig. 1A). From the PCA scores plot (Fig. **S1A**)  Supplementary Information

Genes (5): IL5, IL7, IL2, IL6, IL13
Column: 41598_2022_16886_MOESM1_ESM.docx-3-Cytokine
Caption: (R2X = 0.524, Q2Y = 0.2; Fig. 1A). From the PCA scores plot (Fig. **S1A**)  Supplementary Information

Paper: PMC9338081
